Gene lists read by software from the paper's tables and supplementary files (Rummagene). Names were converted to human gene symbols, whatever the organism studied; row order is not kept.

Genes (10): IL31, LIF, CD5L, OSM, IL6, CNTF, IL27, IL11, CLC, CTF1
Column: fimmu-08-00667.nxml--Receptor_ligands
Caption: The IL-6 family includes IL-**1**  The IL-6 cytokine family—an overview of the receptor ligands/cytokines, their receptor structure, and the different subgroups based on receptor complexIL-6IL-11LIFCT-1OSMCNTFCT-2CLCIL-27HumaninIL-31

Paper: PMC5462914
